Paper: PMC9345398 (part 12 of 14)
Gene lists read by software from the paper's tables and supplementary files (Rummagene). Names were converted to human gene symbols, whatever the organism studied; row order is not kept.

Column: CTM2-12-e886-s007.xlsx-Sun_conure-PBMC-Gene
Caption: Table S2. DEGs in cells of different tissues across all species  Click here for additional data file
Genes (1619): TM9SF2, GRB2, NSD1, NPC2, EIF5, ADA2, OSBPL1A, RASGRP3, RSU1, BTG1, PHPT1, PFDN6, CFDP1, BCL6, IFI35, MRPS17, IK, BRI3BP, ARID4B, EHMT1, FAM107B, FAM151B, IWS1, NSMCE1, RAB37, SPSB1, TRIOBP, ERCC6, CIB1, ELMO2, MID1IP1, CLU, FKBP1A, PGLS, TMEM141, GP9, SIPA1L1, PSMC3, PPP2R5C, DDX18, EIF3H, DGKQ, GLS, KLF9, TIMP3, NDUFV2, PPP4R2, HSCB, ARHGDIA, TINAGL1, CD200R1, PCIF1, PEBP1, PSMA7, QKI, YBX1, TXN, IRF2, RPL23, NAP1L4, NAGA, MRPS21, NIFK, POMP, VPS4B, SSH2, PCF11, PLP2, CD37, IRAG2, DAZAP2, MRPL33, CDK5RAP2, BTK, PIK3IP1, ZCCHC2, MTCL3, OLFML3, RPF2, ADAM33, RPL32, PSMA5, MPC2, PDLIM1, MRPL38, JCAD, RBM8A, SEC61B, SEC61G, ARHGEF3, KIAA0040, SLC38A1, CCT4, NAA16, EEF1B2, MLKL, HERC2, BBX, ATP5MK, RPL14, TBL1XR1, EMG1, MTREX, FCER1G, DBF4, PHF20, PTGS2, PKIG, TMBIM1, WDR70, YJU2B, CSK, PUM1, RASA3, EPRS1, RALBP1, CHD4, MRPL23, MRPS18B, NDUFS5, FGFR1OP2, ATP5F1E, RPS20, BAZ1B, MEIS1, FRYL, UPF1, B2M, SRSF3, PAG1, PRPF40A, WDR83OS, RHOF, NUCB2, SIRT5, BUD31, UBA52, MSL3, USP12, TNIP2, UTP11, SUN2, TRAPPC4, NCF2, WDFY4, ITSN2, RFC1, GPR18, HLX, MBNL3, EIF3A, FYB1, DHPS, LAMP3, ARHGAP24, COMMD1, MRPS5, RPL7A, HPCAL1, RAB24, PREX1, PPTC7, SPCS3, KMT2C, IRF2BP2, TNFRSF9, DCTN2, GATA3, KMT2E, RPL13A, TMEM230, RPL26L1, DDX5, MDN1, NUDT21, BCL11A, EXOSC4, MEF2C, GGT1, MED28, GNA13, MIEN1, PPT1, ACAP2, ZFR, EIF3J, PLSCR1, JADE2, TAX1BP1, FNBP1, VOPP1, UBALD1, SAP18, BIN2, XPO6, KANSL2, EIF3L, SLC30A9, NDUFA11, RWDD1, CYSTM1, WBP2NL, UGGT1, RPN1, CCND1, FAHD2A, MFAP1, CYTH4, PSMC5, SH3BGRL, STAG2, EIF4G3, LSM14A, TOX2, NDUFB1, MRPL17, GGNBP2, TMA16, EPS15, MRPL3, OGT, ATP5PD, ANXA7, ISOC1, DNAJB6, TRPC3, CLNS1A, NFU1, ANKRD44, NPM1, BDP1, TMEM60, TAGAP, PDLIM2, ATP5MG, BOLA3, TMEM138, IL7R, MYO5A, EMC6, LETM1, RASA1, SRP54, TMEM223, RPL37, SMAP1, RPL31, ITPRID2, ATP5MF, MRPS14, MRPL34, NDUFS6, PDCD4, HLCS, PCNA, NCOR2, ATP5MC3, CORO1C, GNG5, RBM7, HECTD1, SPCS1, ATP6V1G1, EIF3M, NDUFA10, TNFSF11, SMARCAD1, TOMM22, SYNE2, SLC4A7, ACTN4, GINS1, ANXA6, YWHAQ, PLCG2, OSGEP, TGIF1, LRCH3, RPLP0, IER5, WDFY1, DNAJC9, SMIM14, CWC22, SMARCA1, IL18, NARS1, RPS6KA1, TCERG1, LCOR, NIPBL, NUDT16L1, SUSD3, IER2, TIPE1, ATAD2B, HSPH1, TTC7A, SUPT6H, RCHY1, HSPA8, TSPAN2, COMMD8, JAK3, DUT, CALCB, NUTF2, GRN, SNX18, RPL6, ERP29, RSRP1, NACA, CNOT6, IL16, RPL37A, DDT, SREBF2, SH3BP2, PRRC2C, SYNM, SNAPIN, TTC39B, TMEM203, SETD2, DCAF6, ACAT1, TMEM208, RAI14, SRA1, CASP9, MEF2D, SSBP1, RPL28, UFC1, PSMA4, RPL8, CHST7, OST4, ST8SIA6, WNK1, SMAP2, SSBP3, GINS2, VPS4A, RGS1, COPG1, ATRAID, SMC3, FAU, SDHD, BLOC1S4, DOCK10, NDUFA13, SYK, CSRP1, NHP2, KDM7A, SAE1, APRT, MAP7D3, EHD4, JUND, DDX3X, ARAP2, YPEL1, PHF3, MRPL16, PRELID1, MRPL47, LCP1, SNX29, RPS12, CUL1, FIS1, RPS10, TOMM7, IFRD1, UBE2Q2, SRPK1, SRFBP1, HOXA5, PLEK, YBX3, CSNK1A1, SNX3, PTGER4, IQGAP2, ARHGDIB, ARHGAP36, HMGN1, RABIF, CERS5, ILK, TGM2, SYNE1, EEF2, DICER1, POLR2L, PSMB1, NOP10, U2SURP, NAMPT, CD79B, PSTPIP2, LSM4, MYD88, MED6, STK10, CYFIP1, PDCD2, MPL, THUMPD3, EHBP1, COPS8, AMD1, UBR5, PPP3CA, NDUFS2, STAT1, GP1BB, ATP5PF, NCF1, EHD3, TAF9B, TRPC4AP, DNAJC12, RGS19, RPP21, REXO2, POLD3, CD247, PPP6R3, TMF1, BLTP1, ADCY7, DYNC1I2, TFAM, EIF3D, PAXBP1, ZNF706, TOMM6, DGKH, LRG1, DNAJC7, CDC42SE2, SLF2, CDC26, TNNI2, GARS1, RPL11, CTSZ, SEPTIN6, DMXL1, RPL18A, UBB, NSRP1, SLA, ST8SIA4, ATP5MC1, RNF34, RPS25, PSIP1, SNRPF, IRF8, HSPA5, BBS2, RBPMS2, VDAC2, EIF3K, BRD1, SLIRP, AUH, GSE1, ACTR2, MRPL36, DEK, CTSS, PGD, ETNK1, TET2, COQ2, DLAT, DUSP12, VAV3, CD44, MPC1, ORAI2, MAPT, IKZF1, FOXP1, EPB41, LIMD2, RBM5, EEF1G, HNRNPD, RPL36A, IL15, NDUFC1, TMSB4X, BTG2, MAFF, ARID1B, CHP1, ABCC4, SNRNP25, FHL3, TRABD, TRA2A, RPS28, COMMD9, GNG2, NADK, POLR2I, MRPS11, ZDHHC9, SH2D1A, UNC13D, UBL7, MYO1G, PTPN1, CHTOP, GRK4, SRSF2, BRD9, FYN, TMED8, UBE2D2, SEPTIN9, CHD7, ZNF148, CDKN1B, CUX1, ANKRD12, EIF4H, ACOX1, PDPK1, CSRNP1, DIAPH2, ARF6, PRPF8, RPL9, KARS1, NDUFA6, KDM1B, TIMCC, HCFC2, MEA1, AKAP13, CHD2, PIAS1, RUFY1, GABARAPL2, PNRC1, SH3BGRL3, BPTF, BCAS2, GNL3, UBAP2, BIRC6, KDSR, EIF2S3, ARID5B, HNRNPDL, CTSB, ADSS2, VAV2, PTEN, MYC, RP2, HDDC2, LDB1, DPM3, PFDN1, SNX7, SBDS, TPM2, EMC3, SASH3, DNTTIP1, RPL36, LPP, SNRPD1, RPL22, PBRM1, GSDMA, IDH1, MRPS16, NAA60, UQCC5, RPS5, SUGT1, TXNL1, RSRC2, USP4, DOCK8, BSG, PDS5B, ITGB2, CACYBP, TSC22D1, MATR3, THRAP3, HHEX, UBA2, N4BP2, PRKACB, GTPBP4, STK26, RPL7L1, SEPTIN2, UBC, PALB2, TIMM10B, YWHAZ, KDELR2, MRPL20, ABCF1, SRPK2, USP34, DNASE2B, RIPOR2, CD81, UBE2H, TENT4B, CIRBP, TBC1D14, SDHC, IRF5, TMUB1, HIF1AN, VCL, GRAP, PHB2, POLD2, PIN4, PFKFB3, NCOA4, GATA2, UBL3, ATP5F1B, EP300, PTN, RAB8B, TXNRD1, CCNL1, PKM, NDUFA2, DDIT4, ZRSR2, MRPL28, CYFIP2, DDX1, DGCR8, STAMBPL1, NDUFV1, NOP14, TMEM167A, CCT7, SLC25A14, LMBRD2, ANAPC16, RPL19, PSMC4, RAB10, RPL35A, ARF3, DARS1, TLN1, ATP5MC2, PDLIM7, LRBA, UFD1, SDHAF4, MRPL54, FRY, SSR2, IDH3B, MRPL48, SSR4, RAB14, CEBPD, RPS29, ADRM1, PBDC1, SLTM, GATC, NECAP2, PPHLN1, ACOD1, MRAS, RPL21, USP7, TARDBP, CDK13, BCL11B, DCLK1, ENY2, WDR43, BBIP1, PBX1, DIPK2B, TCOF1, RBMX, BRIX1, CACUL1, FAM13B, RASA2, NDEL1, ZRANB2, PHRF1, PNRC2, ANO5, DRG1, RBIS, SRGN, CENPV, BRK1, MRPL12, COPB2, CNPY3, LMAN2, EIF3G, POLR1H, TCF12, PSTPIP1, ZFAND6, HIGD2A, ERI1, AKAP8, ROCK2, U2AF1, PPA2, ZEB1, GTF2H5, PLA2G4C, NOP58, MINDY3, TUBA1A, DCTN3, GHITM, CXCR4, ARID4A, SNRPG, RABL6, APBB3, ASAP1, WASL, DOT1L, CCDC88A, PNPLA2, SCD5, CERT1, NIP7, NOP2, SKIL, SEC11A, CPSF3, PRXL2A, COPS9, BOD1L1, MYBBP1A, ATF4, RPS7, RSL24D1, FBXO34, RUNX3, RPL7, ETS1, ST13, REEP1, RPL23A, THYN1, ITGA2, FMC1, ITGB3, TPI1, RABEP1, PDLIM5, UTRN, ATP5MJ, RPS26, SMAD2, NFE2L3, RPS21, WDR33, ST3GAL3, TPT1, EXOSC5, NFKBIA, PABPC1, PFDN5, PSMB7, SUSD1, KIF5B, APLF, GSK3B, PRIM1, TPM4, HNRNPU, SETBP1, XRN1, AKR1D1, PSMF1, PIP4K2A, FBXW4, ARB2A, CDC5L, BRI3, NUCLEOLIN, ARRB1, NDUFC2, ECM1, PSAP, TMX2, MYCBP2, PSMD13, SON, LAS1L, HTR1B, CSF3R, PPP4R3A, MBNL1, RAPGEF6, MITD1, SKI, CEP350, PSMD12, GSTZ1, RPL22L1, TBC1D9B, UBL5, LPCAT2, CDC42SE1, PRKCB, CYTH1, TIMP2, RPL29, RPL15, HPSE, IKZF3, PIK3R1, SHOC1, CIAPIN1, PDE3B, RPL27, DGKD, CERS2, IGFBP7, PYCR1, STAU2, SELPLG, CEP290, CCNT2, VPS13C, S100A10, MRPL55, SPTAN1, HSBP1, DNAJC1, CIAO1, MRPL40, LAMTOR2, PRP4K, TGOLN2, HMOX2, ANKRD10, SWAP70, SNRPC, TUSC2, TOP1, BTF3, SPEN, USP15, ID2, ROCK1, SUMO2, FGL2, ZNHIT3, EI24, NFE2L2, LYAR, HSP90AA1, EIF3E, SHISA5, STMP1, PFDN4, LLPH, PSMD10, EIF4G2, ZCCHC9, RPS23, ILF2, NDUFA5, SNRPE, GLYR1, TMEM59, MRPL21, RPLP1, PTMS, MESD, ARL6IP5, C5AR1, EIF3F, FOS, NARF, PPIG, R3HDM1, AGFG1, RUVBL1, CD82, PTK2B, TPM3, SFPQ, USP25, ADAM28, PELI1, ACTN1, YTHDC1, RSBN1L, CEP20, LBR, TRIB1, RPS19BP1, YARS1, ADD1, AKT1, MAPK12, PDS5A, PCSK7, RPS3A, HOXA6, NELFE, RNPC3, TUT7, BLCAP, ACADM, PNN, IFIH1, ETS2, MCOLN2, DNMT3A, DIS3L2, KXD1, PSMC6, TOB1, PDAP1, GIGYF2, HNRNPH1, GRAP2, MRPS34, NRK, RPS24, ZNF217, HBEGF, BANK1, TMEM123, RGS2, NDUFB4, PTGES3, TP53, ZDHHC13, MACF1, ZMAT2, ELOF1, TNIP1, ZEB2, SOS1, DUS4L, OSBPL8, ADD3, NAB1, LSM8, BORCS6, RPS15A, CCDC134, CCND2, MIA3, POLR3K, ATP1B3, TES, SLC43A2, TEX11, BCLAF1, USP3, AKAP9, ADAMTS13, VPS13A, MYL9, ATP2A3, MRPL30, PPP6R2, RPS16, ZFP36L1, RPL5, STK38, HYCC1, BCL2L1, SH3KBP1, URM1, SRSF1, MTERF4, PUF60, ZC3H15, CTSA, HSPA9, MRTFA, CCPG1, VPS28, PLK3, CARHSP1, NFKBIZ, SNX9, RGP1, MRPL18, EEF1D, FBXO22, ELAVL1, THOC2, BTF3L4, SAMSN1, EXOSC7, DUSP10, SLC38A2, HNRNPH3, RPL17, ITPR2, OSBPL2, SELE, RACK1, CFD, FLI1, RPS14, KIAA1210, APLP2, DHRS7, RPS15, RAP2B, RTF1, ARHGAP18, GNAI2, SLC6A4, SSR1, STOM, MEF2A, SNRPD3, RPS6KA5, RPS6, EZR, TMEM131L, WBP11, EVL, DRAM2, EMC8, CREBBP, FAM53A, SMDT1, EIF5B, SMARCE1, ATP6V0D1, SERP1, MRPL51, RPL30, ACADL, CAMK2D, COPE, DPH5, LUC7L3, POLDIP3, LCK, MARS1, RHOB, ASXL2, MTERF3, EPC1, PSME3, LCP2, PACSIN2, MTDH, RPS2, KRTCAP2, SLC25A10, ARL6IP1, SRSF11, BOK, RPL27A, WAPL, RBM25, NKTR, SERBP1, ELMO1, RPL10A, HTATIP2, PSMD6, CCDC50, MZB1, RPL34, TBCA, ARHGAP17, NDUFV3, DBNL, FMNL1, CD164L2, MLEC, USP8, NDUFA7, RGS18, YY1, LMNB2, TNIK, YPEL5, ARGLU1, DOCK1, CMTM3, PSMC2, CCDC88C, HNRNPA3, ZNHIT1, CDC37, POLR2E, HMGN3, ANO6, SRP9, SESN1, PRPF19, TYROBP, NAP1L1, CDKN2AIP, TBC1D4, NDUFAF3, NCOR1, TUBB1, USP9X, TRAF3, RABEPK, RRAS2, POLA1, MRPL41, MRPS18C, MRPL50, PSMB4, POLR2F, PLD4, TIPARP, GPALPP1, LYN, HSPD1, NDUFA1, STX6, CCT8, SATB1, S100A11, SUB1, NOP56, GADD45B, ITPA, RPLP2, SOD1, RPS27, MYO9B, UPF2, TNRC6C, NBR1, KAT6A, NAA38, MAF1, UBXN4, RPL35, LACC1, UBR7, BLOC1S1, HMGN2, ZMYND11, MEF2B, MMP9, ITPR3, CDC20, CDC42BPB, MOB3A, PTPRC, RPS27A, IL20RA, FMR1, RTF2, UBE2M, NDUFB3, PTPN2, P2RY8, PPIL1, SURF6, SET, SPTBN1, CSDE1, ATP5ME, PUM2, ROMO1, ITGA2B, MRPL57, KPNB1, CCZ1, TXNIP, MOB1A, CNBP, DBI, ARID1A, RPL39, SNU13, MKNK1, ADAT1, CHCHD2, KLF6, ZMYND8, GPX1, PARD3B, PGAM1, RNASEH2B, COTL1, ATF2, TMBIM6, SBNO1, FCF1, EIF6, ALMS1, SDCCAG8, TRIM24, TPM1, CMPK2, MICAL1, SELENOF, CLTB, PDE4B, ARIH1, NT5C3A, MED7, HSD11B1, BCL2A1, LBH, MAPKAPK2, XPA, TOMM5, VPS13D, NUB1, YWHAE, ASH2L, METTL1, GNS, SLK, POP4, EMC4, GNAS, PHIP, ECH1, PSD3, ULK2, HNRNPR, ABCB1, ABCA1, HECW2, SCAF11, ALDH2, ARHGEF12, FUCA1, PI4K2B, GOLIM4, EVI2A, ANP32E, SUPT4H1, PPDPF, IFI30, ANP32A, HNRNPM, EIF1AX, EDF1, MIF, LSP1, MXD4, NAV3, ZNF326, TCF7, PQBP1, ERLEC1, PES1, CAPZA1, SNAPC1, RPL38, OARD1, CSNK2A1, JAK2, TAF3, HNRNPAB, METAP2, MED9, HIVEP2, CTSH, CNN2, TSC22D4, CELF2, TMCO1, CCT3, EIF2AK4, MRPL24, CHD9, LPIN2, PPIH, SPTY2D1, PARVB, ELP1, MYL6, SRSF7, CNOT9, MRPL35, CENPX, PTAFR, TANK, HYPK, EIF5A2, HDAC2, FAM133B, DYNC1LI1, SECISBP2, FANCD2, MYLIP, RNF135, CD28, ID1, RPA3, ARRDC3, ZFC3H1, KCNJ3, HP1BP3, TRMU, RAP1B, PLIN2, MORC3, KCNAB2, NOP16, DAP, CRY1, GATAD2A, CCT6A, JAK1, PITHD1, MAPK9, DNAJC2, PKN2, IMPDH2, XRN2, GPR171, ATP5IF1, IL2RG, SRRM1, KPNA4, FUS, MARCHF6, ATP5F1D, TXNDC9, DECR1, EBF1, TACC3, NDUFB9, ZFAND2A, SIVA1, CD74, SMIM11, RFTN1, ATG5, COQ4, LDHB, DENR, RPL24, F2RL3, JTB, TM9SF3, DAD1, SQSTM1, PFKP, GNPTAB, HVCN1, CPNE2, DPY30, F2R, POLB, TFPI, BMS1, ANAPC11, MUTYH, MICOS13, COXFA4, C8G, PEPD, SEC14L1, MAFK, ERP44, ITGB1, ATRX, SSB, UBN1, FAM114A2, CCDC59, EEF1A1, RPL18, CCDC12, TAF15, RASSF5, TIMMDC1, GRK3, NDUFB2, ADAM19, CYTIP, ZNF207, HDGFL3, SNW1, PMVK, NDFIP1, EML4, SYTL3, CD3E, LCNL1, PRKCQ, CMIP, RPL13, TOMM20, INO80, PPID, PTP4A2, ITPR1, CEPT1, TMEM131, SLC23A1, F13A1, PPA1, DOK3, CWF19L2, CFP, SREK1, RABGAP1L, ZC3H11A, TGFBR2, CTBP1, STK17A, RPS8, ATP6V0B, CCDC186, PPP1R12A, HNRNPA2B1, FCHO2, NUDC, NEDD9, TNFRSF21, NDUFB6, MYH9, ANAPC15, ERBIN, PARP1, AP1M1, SARNP, NSA2, NONO, TPP2, HOPX, TSHZ2, LYSMD2, CFLAR, MRPL10, TNFAIP3, BHLHE41, LAMTOR5, SMARCA2, SRPRA, ZFP36L2, C1QBP, PPP1R15B, CASS4, CEP85L, PIK3AP1, PRPF38B, BLMH, WDR5, TEKT3, IRF1, MATK, SEPTIN7, IDH3G, ARPC5, MTG1, RBM39, TNRC6A, PTMA, NKAPD1, SPOUT1, BST1, CUL3, CAMTA1, SRSF5, LRRFIP1, TMED4, ZC3H12D, SERINC1, CNST, GNL2, DERL3, HAX1, TESC, EIF1, OSTF1, CNTRL, ZYX, EFL1, XPO1, TRAF3IP3, SOD3, SNRPB, ALDOC, ARPC1B, RNASEH2C, DDB1, TSLIG1, RASSF2, GLUD1, IL10RB, ARHGAP15, TMEM258, SFSWAP, STX11, ZFP91, TBL1X, RBM38, RAC2, SDF4, MAPRE2, GMPPA, SPHK1, RPL3, RPS3, PALM2AKAP2, GTF2H1, CCT2, RPS17, DAPK1, ABCE1, RAB27A, DDX27, SMC4, SSR3, SF3B4, IL17RA, PNISR, TSC22D3, FAM120A, RPS13, RBBP6, SSU72, PTPRJ, ARL4C, DHX9, ARHGEF18, SEC11C, DOCK2, CDV3, SOX5, SEC13, ARHGAP45, PLEC, PHF14, BLNK, EBAG9, BRWD1, GTF2A2, LMO2, KRAS, FEM1B, TNPO3, ANKH, LRRK2, CSTA, CHN2, NOL12, POLR2H, BRD4, TMED2, RNASEL, SLC25A6, ARFGAP3, HINT1, FAM32A, NCOA2, CHD1, SELENOH, DNAJA2, FGD3, RPL4, CAPRIN1, NHERF1, SEC62, UFM1, ERGIC2, ALOX5AP, IDH3A, PRDX3, BRMS1L, ALDOA, TNRC6B, ANXA1, SF3A3, RBM26, TAGLN, SF3B6, TUT4, CSF1R, PPP1CC, ARHGEF6, PMAIP1, JPT1, CCNI, LAP3, RPL12, WDR44, FKBP4, LTV1

Column: CTM2-12-e886-s007.xlsx-Grey_parakeet-PBMC-Gene
Caption: Table S2. DEGs in cells of different tissues across all species  Click here for additional data file
Genes (1472): ATOX1, PTGS2, CSNK1A1L, DUSP10, FN1, PIK3R1, TIMP3, PDZD8, BNIP3L, PSAP, AEBP2, JADE2, RPS7, GPR171, TNRC18, TESC, DARS1, ERP29, CDC42BPB, C6orf62, GADD45A, MATK, ATP5F1E, SNX2, BCOR, TMED4, RPL3, RPL36, RRBP1, RBM39, TNIP2, XYLT1, GIGYF2, AQP3, LUZP1, RESF1, FAU, RUNX1, ATP5PD, BRCA2, RCN2, ZFP36L1, CSRNP1, HPS5, PRPF38B, RPL8, RPL5, ZFAND5, SPHK1, REV3L, IFI30, OPTN, SRPK1, FKBP4, THYN1, SOD1, IMPDH2, DOK2, MAST4, KTN1, COX17, CBFB, NRK, SRSF1, ZCCHC2, SUCO, NUP50, SNX5, AP1S2, PDE4B, NUCKS1, ATP1B3, VCL, GTF2A1, RPS5, PPIA, EPB41, EVL, MAPKAPK2, ANKRD22, VIM, TDRP, TOMM6, RHAG, FLI1, GPATCH3, RPS16, TOMM20, ZC3H12A, SEC62, HNRNPM, DHX15, GLIPR2, EMC4, UBE2D3, PGAM1, TTC39B, RNF11, MSN, HPSE, KLF13, PIM3, MYL6, NFKBIE, TNRC6A, TMSB4X, PAK2, AHR, EIF3J, ALCAM, DMXL2, RUNX3, KIFBP, ADCY7, RNF128, NDUFB8, TMEM131, JUN, TXN, PMAIP1, MAP3K8, NAP1L1, TRIP12, F10, SLC6A4, ZCCHC7, RPL37A, TEKT3, MICAL1, EEPD1, GABARAP, UBA52, ARPC3, REEP5, SYNE1, NCOR2, SGMS1, DDX5, AIF1L, GPCPD1, ADGRG2, RIOK3, CCNL1, SLC4A7, H1-0, UPF3B, TIMCC, SERF2, ST13, SPG21, HDAC7, ZYX, MOB1A, LCP1, ARF1, MKNK1, VEGFA, ARPC1A, NDRG1, UBE2J1, BRK1, TFRC, U2SURP, LAMTOR2, ITSN2, CYLD, LYSET, GNB4, GNAI2, NFKBIZ, HIP1, RAB1A, UBR5, FES, KCNK5, STXBP1, KCTD5, MTSS1, RANBP9, FGL2, LDB1, DNAJA1, RPL27, CLIC2, RRAS2, TLN1, ALAS1, KDSR, AHNAK, MANF, AKAP1, REL, FOXP1, GSR, TMEM183A, EBF1, LCP2, HNRNPDL, MRPS26, SNX10, ARHGEF3, RAP1A, PTK2B, AKAP9, CDKN1B, PDRG1, NFKBIA, HK2, P4HB, TNFAIP3, ATP2B1, ITM2A, ABHD12, SNRPF, WDFY4, ARG2, MXD1, ATP13A3, MXI1, SELENOS, QKI, PARVB, AK2, TFPI, ATP5MG, FOXN3, MRAS, KIAA1191, PALM2AKAP2, AFG3L2, ARRB1, CCPG1, SSR4, CHURC1, SLC25A6, NOTCH1, XPA, MRPL33, UBR2, ATP5MC3, RPL11, TPT1, TGOLN2, OARD1, RPN1, SKIL, DNAH17, TM9SF2, UTRN, CAT, M6PR, RAN, ATP5F1B, BORCS6, ATP5MJ, RPS17, SCPEP1, SEPTIN5, HCK, SLC25A37, VAV3, AP3D1, FBXO11, RSBN1L, PSMD2, ITGB2, PARD3, MYOF, GNS, TPM3, LMNA, CRIP1, ERRFI1, RLIM, AFF4, CCNI, TPD52L2, IRF2BPL, PPP3CA, HSPA8, SDHD, ARRDC4, ATP6V1G1, CDK5R1, CAPZA2, PSME3, ATRX, SOX6, ETNK1, NAV3, RB1CC1, ARGLU1, DSTN, CEBPD, MYDGF, RPS26, ARL6IP5, CTSB, CDK5RAP2, TPPP3, PHIP, EEF1D, CD44, GALNT7, GP9, GAS7, CEMIP2, CTSS, TNRC6B, ABRACL, CBLB, PLEC, PRKCH, ZNF326, LMNB2, CHN2, DDX3X, PITPNA, CARD9, ARID5B, RPL35A, CASC3, LPP, CSNK2A2, PRRC2C, ANXA7, PLS3, UVRAG, CBX3, RPL30, NUAK1, PPP1CC, RAP2B, LAMP1, NOL9, SEPTIN7, OSBPL8, ITPK1, HIF1A, B3GNT2, SYNM, RIOX1, POLR2E, ATP5MC1, FBRSL1, DGKD, EIF3F, HS6ST1, PDCD6, SLA, PSMG1, YWHAZ, LYST, CAP1, MRPS14, BOK, ETS2, RPL32, ZEB2, SFSWAP, FGD3, SRPK2, P2RY8, RPS6, ADAM28, GADD45G, FXR1, NKRF, MGAT5, GSE1, GAB3, NDFIP2, TNIP1, P4HA1, MIDEAS, EMC8, EIF2AK3, RBM25, ARPC1B, GATA3, GMFB, GNG7, YWHAH, ESYT2, ANKRD12, RABEP1, NUCLEOLIN, DOCK8, NCF1, PDE3B, EIF3A, ZFAND2A, ANKRD11, CITED4, DOT1L, UPF2, WBP4, P2RY13, JUND, RPS27, IL2RG, CCAR1, VSIR, SLC4A1, DNMT3A, TPP1, ABCB1, PITPNC1, LNPK, MAPRE1, SLC25A25, KCTD12, BICD2, CYB5B, CD47, PGK1, IP6K2, LATS2, RPN2, MAN2B1, COX7A2, HSBP1, TMEM43, ACTR2, PSMA1, EEF1G, KDM7A, BLNK, ITPR2, HDLBP, TM9SF3, GOLIM4, VMP1, ARHGEF6, EIF3I, DNPEP, SLC40A1, CLEC4A, SH3BP5, BASP1, CNBP, CTBP1, MRPL57, MLEC, ARAP2, EIF5, CDV3, IRAK2, INPP4B, PDE8A, RPS8, SWAP70, TOMM7, WDR82, PHF3, ATP5MF, DUSP7, RPL4, ZC3H12D, UBR4, DAZAP2, MADD, RPS29, EAF1, IL4R, HINT1, RPL22, MST1R, MANBAL, ARRDC3, SHISA5, SYTL3, TXNRD1, DHRS7, KIAA0930, RPL36AL, PREX1, ATF3, NACA2, PCF11, GRK4, JCAD, RBMX, RPL19, U2AF1, MYC, ECH1, ATP6V1E1, CD79B, SDC4, CHCHD2, RPS24, MEAF6, TFG, ATXN7L1, USP8, PPOX, EBAG9, ILRUN, FCER1G, CLTB, CFH, AGPS, PTP4A2, HERC2, AKIRIN2, ATP5F1D, HES1, STAM2, ATP5ME, LASP1, RHOA, RAP2C, CSTB, BAZ1B, NDUFC2, SHLD2, PKIG, BLCAP, PRCP, PFDN2, FBXO33, RASA2, CD99, TRIO, HDGF, SLC43A3, DIAPH2, CTSZ, YPEL5, MICOS10, IKZF1, GNA13, CA2, SMAP2, TCERG1, CIB1, NARF, TRAF7, DUS4L, SNRPE, GLUL, RPL34, ABCC4, ADAM19, AUP1, SH3BGRL, LGALS3, RIPOR2, FYN, PLEK, EPS15, GDI2, SSB, ETS1, KMT2C, SET, PDPK1, NFKB1, ARHGDIB, ERCC6, ATP5F1A, UBE2V1, ATF4, PIK3CB, RASGEF1A, BDP1, ID2, TOMM5, LAMTOR5, GATAD2A, EEF2, ADAM10, METRNL, SUSD1, CDC20, ITGAV, APPL1, NFKB2, ABCC1, SLC12A2, CYFIP1, H2AZ1, TPM2, RPS12, ANXA11, SF3B1, STXBP5, ITGB3, FRYL, P2RX1, GSN, RFC1, HNRNPH3, COMMD2, RSU1, CFD, GNPTAB, NFE2L2, ABHD2, APC, SOD3, PELI1, STOM, BIN2, COA3, MTCH2, INSIG1, SH3GLB1, DST, F13A1, SOS2, CBX7, FRY, TKT, SMAD7, MBNL3, STK40, RPL23, HNRNPA3, LRPAP1, LDLRAD4, TNPO3, CIRBP, MMP9, PFKP, PSEN1, UBB, CD3E, PACSIN2, RPS20, PSMD6, MAP3K1, EEF1B2, SNAP23, ARID4B, RACK1, PRP4K, PSMB3, CTSA, SMARCA5, CANX, FTH1, CCDC186, SUGT1, DNAAF9, TRIM24, VHL, RPL29, RPL21, EPAS1, TUBGCP5, ELMO1, PPP2CA, FAM241A, ZMYND8, RBPJ, PLA2R1, INPP4A, RPS13, RAB14, PPP1CB, RNF34, JPT1, RPS6KA3, PHB1, ACTN1, ATP6V0A1, PDIA6, TPM4, ARFGAP2, DYNC1H1, ZNF518A, SBNO2, CPEB4, TMEM14A, RAI14, NONO, SRRM1, DIPK2B, WIPF1, PTPN2, UBE2N, GCC2, MTDH, ACTG1, PIK3AP1, DCTN3, NPTN, ATP6V0B, AMD1, NAB1, FAM120A, WDR5, PHF20, REXO2, SDCBP, CASS4, MAFF, PSMA3, PSMB7, LMO2, CXCR4, RNF103, PGD, NR4A3, NDUFA2, OSBPL1A, PUM2, SRGN, MBNL2, DNAJC3, BCL2L1, CHD7, ABCG1, CD81, CD164, PLEKHB2, FAM174A, RPL13, EVI2A, FUBP1, SERINC3, ADD1, NR4A2, TRPM7, SAMSN1, MDFIC, GATA2, GRK3, RPLP2, NKTR, RAC1, ERBIN, DUSP1, SYNE3, MACF1, RAB11B, LFNG, CLCN5, SMAD3, CD247, SAR1B, CORO1C, UQCRQ, HSPA5, CYSLTR1, RPS3A, SEMA7A, STOML2, XPO6, GRK6, RNF13, RPL37, USP9X, FANCD2, ARHGEF18, GPI, RPL18, HYCC1, PNPLA2, NOP58, TOX2, RPL28, CASP3, MPC2, EIF5A2, AMHR2, RPL9, ST8SIA4, OMG, PRKCB, SPTY2D1, RASA3, RPS27A, CDC42, KPNA1, IKZF3, NDUFB3, SUPT6H, DDIT4, MGAT2, ZDHHC9, FOS, PFDN1, DOP1B, MYO9B, BHLHE41, RC3H1, CHMP3, BRAP, CUX1, VEZF1, NDUFV1, UBE2F, RPL17, SPI1, LBH, MRPS16, EIF5B, CCT4, RPL14, UBE2Q2, MATR3, CNOT6, AP2M1, MAFB, PPIB, HECW2, HDC, CALM3, ARL4C, CSF1R, HDGFL3, RPL23A, RMND1, C1QB, PURB, LPIN2, LRRFIP1, EEF1A1, LONRF2, LAMP2, ASAP1, MRPL34, ID1, TGFBR2, PSD3, MEF2A, SAP18, JMJD1C, NDUFS7, KLF15, WDFY3, TUBA1A, TNFAIP8, FERMT1, PLBD1, WASL, SELENOP, PLA2G4C, AGPAT2, HSP90B1, RPL6, PSMB2, INO80, CLINT1, RAB27A, RPS23, RPS6KA6, GTPBP4, BCL11A, TMEM258, PSMB1, PRRC2B, PTMA, ASAH1, RBM33, NDUFA13, OAZ1, USP15, RIPOR3, CYSTM1, LARP4B, FAM107B, MIA3, RPL13A, AZIN2, ATP6V1H, TGIF1, SECISBP2L, PLTP, ANXA1, YWHAQ, OSTC, NT5C3A, ATP6AP2, YBX3, BRAF, CD74, HIGD2A, AGAP1, CYTIP, WWP1, SLC38A1, HSP90AA1, PIK3IP1, TBC1D9B, CDKN1A, PRIM1, SUZ12, CCDC88A, RGS18, ARPC2, RPS10, RPL18A, CREG1, SLC2A6, IFRD1, ACTR6, SUSD3, RPS14, IER5, VCP, AHI1, BPTF, ALS2CL, GPX1, HAPSTR1, LUC7L3, SMC4, SERBP1, DESI2, SRGAP3, NFIL3, FKBP1A, PRDX3, RALBP1, NCK2, SCD5, SLF2, TMEM230, NF1, SOX4, TIPARP, NDUFV2, STK38L, MTA1, RPS6KA1, USP3, CPSF6, RBM17, PSMD3, NAAA, SLC8A1, ACSL1, FOSL2, SESN2, HES6, MARCHF8, SPEN, RPS28, TMEM123, SAMHD1, MYLK, CSDE1, PLCG2, EHD4, CAB39, CTSD, SMC3, ANXA5, HIVEP2, TMEM141, RPS15, ELL, CAST, PTPN1, GAPDH, TMEM154, ZNF516, CEBPB, MGST3, GUSB, GJA1, SDHAF2, GNB1, CRK, PITPNM1, RPS21, OGT, ITPR1, C1QC, TCF7, TGFB2, CAPZA1, CSTA, ENTPD5, CALR, DTX2, PNN, NRP2, AZIN1, RPLP0, MYCT1, RAB11A, ARHGAP24, RSRC2, ATP1A1, MOB3A, RBM18, PAPOLA, LAPTM4A, ARL8B, ARHGAP15, UBXN4, TIAM2, RPL22L1, SAT1, SUSD6, CD24, HMGN4, APPL2, SMDT1, CCDC88C, MLKL, ITSN1, ARID4A, DYNLT1, BTK, LGMN, COPG1, CTSL, KRAS, CHMP5, PPP1R12A, TSPAN3, ZSWIM6, ILF3, CCDC50, AKAP13, UBE2R2, EIF4A2, ARL4A, PTGR1, COXFA4, KCNAB2, ARAP1, IL1R2, AGO4, PLK3, UBE2L5, MRTFA, ERP44, TCIRG1, TXNIP, ITGB1, CCM2, APP, TPM1, SEC24A, BCAT1, BLMH, PARK7, TET2, CFAP97, MYD88, MEIS1, CYFIP2, WBP2NL, HNRNPU, BTF3, NDUFB9, CCT2, CEBPA, MYO5A, RASSF5, EPN2, KLF2, TST, KLHL6, ZNF292, IL18, DBI, CYBA, EXOSC4, OSTF1, TSC22D4, WNK1, RNF114, RNF126, RERE, BAZ2B, SPTAN1, IFNGR1, PHLDA2, JARID2, DOCK2, RTN4, RPL24, CCDC80, IL6ST, PUM1, KLF1, PNRC1, NCOA7, SPTB, SH3BGRL3, SYNE2, TAGAP, PDGFB, C12orf57, SLC15A4, ACTR3, DYNC2I1, UQCRC1, PLIN2, SKP1, RPS15A, KMT2A, SOS1, KPNB1, PRDM1, BTG1, ELF1, SKI, MBOAT1, ARID5A, NR1D2, ATP1B1, TBL1XR1, YBX1, ANKRD10, SESN1, GRB2, TALDO1, EMP1, GSK3B, SPTBN1, SEC61B, APOD, EIF2S3, NACC2, TP53BP2, MRPL35, RPSA, RAB20, FNIP1, UBL5, GPX4, GCNT4, EZH2, MXD4, HMOX1, HSPA2, CCL4, ATP5PF, EIF2AK1, PFKFB3, MARCHF6, CTSC, PPP1R27, TBC1D14, HSPD1, ATP2B4, WDR26, SLK, ATP2A2, SGK1, HVCN1, SELPLG, ATP2A3, RABGAP1L, HPCAL1, SQSTM1, MGAT4A, EIF3K, RASSF2, COMT, CELF2, CISD2, JAK1, BHLHE40, HNRNPR, MEF2C, SH3BP2, KLF7, SFPQ, BCL11B, HMGB1, HHEX, SON, ARF4, NCOA3, ITPRID2, EIF3D, C3, PRPF8, CSF3, OXSR1, TUBA1B, ARHGDIA, PSMA5, PPP2R5A, EHD3, IL1RAP, ADD3, FMNL1, PPP1R12B, RBM38, IL6, NKAPD1, RPL31, TRIB1, ELOC, SLC7A6, AUH, IRF8, PTMS, HBEGF, IRF2BP2, TMEM255A, IL16, PSMC4, NDUFA11, THUMPD3, DMTN, SNRPG, RPL7A, RAB7A, DDX6, BZW1, SUN2, MYO1F, CAPRIN1, PHF20L1, SRI, PPARG, ARHGEF12, EML4, XRN2, LAPTM5, MAPK6, G0S2, CYRIB, STK17A, CLTA, RPS25, RPL26L1, PSMB4, PSMA6, PPM1F, SMARCAD1, TMOD4, COX5A, LSP1, HNRNPA2B1, RPS3, SUMO2, ITGA2B, PARP14, GPR18, RUBCNL, DLAT, NAGA, GLS, PRKAR1A, NDUFA7, DAPK1, MESD, RAPGEF6, SPOPL, ROMO1, NFE2L3, TRIOBP, RALB, IQGAP2, PPM1B, BCL6, PNISR, FABP5, LCNL1, LY86, PTAFR, LBR, PPP2R2A, ATP6V0E1, RAC2, PLEKHA3, ANXA6, CSRP1, CTNNBL1, ANO6, NFATC2, NAMPT, PI3, TOB2, SEC61G, HES4, PGS1, RYBP, RIN2, TNFRSF21, ARHGAP12, NHERF1, SNRPD1, SLC25A24, TMED10, ATP6V1C1, LGALS1, NDUFB1, CSF3R, SNRPC, VCF1, PSPC1, GPR183, TMEM131L, RASGRP1, SMARCA2, TBCA, TTC3, TRA2A, YWHAB, CNST, PDIA3, ATXN1, RPL7, CNTRL, CFLAR, DDB1, NSD1, ULK2, THRAP3, PSMD1, THOC2, COX5B, CALM2, EIF4G2, TUBB6, CDCA4, STK38, RGS1, SETBP1, NPM1, KLF6, YWHAE, FBXO32, PABPC1, SRSF2, USP32, DYNLRB1, CRY1, HERC1, RABGAP1, PLXNC1, ATOSA, KLF10, NME2, RAB8B, OGDH, VGLL4, C1QA, FYB1, CD63, RNF130, RPS6KA5, SRSF11, RPL27A, NUDT16L1, RICTOR, CBX6, SREBF2, FLNB, RRAGD, RPL15, PDLIM1, NDUFA8, TMBIM1, RUFY1, SUB1, RNF19B, ELK3, TMEM50A, RNF10, ACSS2, SEPTIN9, NAGK, FNBP1, SEPTIN6, MRPS28, VPS4B, PRKCD, RBM26, ELOVL5, MORF4L1, ACTB, EIF1, LY75, GADD45B, RFTN1, TP53INP2, PLCB2, CHD2, ANXA2, SERPINE2, OGA, SUOX, ILF2, ANO5, ARPC4, VASH1, ANTXR2, ROCK1, MAFK, BTG2, PMEPA1, TBC1D4, RAP1B, TNRC6C, LYN, S100A11, B2M, LIMD2, ELOA, CNN2, RPL12, ARHGEF2, NDUFS8, N4BP2, BCLAF1, TPI1, CARHSP1, CHD4, NADK, PTBP1, ITGA4, CUL4B, PDLIM5, MDH2, IRF2, IRF1, PRDX1, GPAT3, SDHB, DDOST, PIK3R5, CAMSAP2, PIM1, CABLES2, PTPRE, CACTIN, C8G, ZNF217, RRP1B, WASF2, ATP5MC2, RPL35, PPP1R15B, MSMO1, RGP1, RPL10A, ARPC5, STX7, ENO1, MYH9, CCND2, STK10, GOPC, RPS2, MEF2D, TRAF3, CMIP, RPL39, PKM, CD9, PTPRC, ANKRD44, KMT2E, SSH2, CEP85L, NCOA4, ARL6IP1, AOAH, TSC22D3, SH3KBP1, ARF6, APLP2, RASGRP3, BRI3, SSBP3, CDK13, CAPZB
